Paper: PMC5556045
Source: Rummagene, which extracts columns of genes from supplementary tables. Genes are given as human symbols even where the study used another organism, and not in the table's order.

Column: 41598_2017_Article_8377.nxml--Samples
Caption: could also be quantitatively evaluated by examining the changes in some thermokinetic parameters (Table **1**)  Thermokinetic parameters obtained from the power-time curves of P. aeruginosa growth in the presence of 1000 μg/mL of S. Miltiorrhizae from different sourcesControlS1S2S3S4S5S6S7S8S9S10S11S12S13S14S15S16S17S18S19S20S21S22S23S24S25S26S27S28S29S30S31S32
Genes (19): RPS23, RPS27, PSMD1, RPS18, RPS25, RPS5, RPS15, RPS26, RPS16, RPS21, RPS24, RPS20, RPS17, RPS13, RPS29, HTR1E, RPS28, FAU, RPS19
